Paper: PMC11714171
Source: Rummagene, which extracts columns of genes from supplementary tables. Genes are given as human symbols even where the study used another organism, and not in the table's order.

Column: JEX2-4-e70032.nxml-TABLE_2-Gene_name
Genes (14): FLNA C3 RPS27A KRT75 KPNB1 KRT5 PLOD1 ALB HSPA6 GANAB KRT2 IDH1 MARS1 ALDH9A1

Column: JEX2-4-e70032-s001.docx-0-Gene_name
Genes (8): CSN2 DOCK4 EEF2 ALDH1L1 CSN3 KRT79 NUMA1 UBA1
